Paper: PMC4201576
Source: Rummagene, which extracts columns of genes from supplementary tables. Genes are given as human symbols even where the study used another organism, and not in the table's order.

Column: pone.0110730.s006.xlsx-2014-05-26_HKGene_Protein_prepr-Protein
Caption: intensities were normalized by subtraction of background levels. Background normalized values are provided in **Table S2**  Protein Abundances. (XLSX)  Click here for additional data file
Genes (5): CYP1A1 GAPDH HPRT1 PGK1 PPIA

Column: pone.0110730.s008.xls-Abundance_Comparison-Protein
Caption: downloaded (Supplementary Table 2, [31]); protein abundance and mean Cq data are provided in **Table S4**  Comparison of mRNA and Protein Abundances. (XLS)  Click here for additional data file
Genes (6): EEF1A1 GAPDH HPRT1 PGK1 PPIA SDHA

Column: pone.0110730.s005.xls-Assay_Design-Unnamed_1
Caption: for 1 hour (ordering information and optimal dilutions for all antibodies are provided in **Table S1**)  Antibody Information. (XLS)  Click here for additional data file
Genes (8): ACTB CYP1A1 EEF1A1 GAPDH HPRT1 PGK1 PPIA SDHA
